Paper: PMC8585775 (part 2 of 2)
Source: Rummagene, which extracts columns of genes from supplementary tables. Genes are given as human symbols even where the study used another organism, and not in the table's order.

Column: DataSheet2.xlsx-Suppl_Table_2_pRMG_Secretome-Gene_Symbol
Caption: Click here for additional data file
Genes (2224): EML4, EIF3L, UPP1, APOE, ARG1, DCAF8, NEMF, IFIT5, FAM114A2, NT5C2, RIGI, P4HA1, MCM5, DDX3X, AGL, GALK2, ENG, COPZ1, HK2, DYNC1LI2, FIP1L1, TGFB2, DNAJB6, CSPG4, EMILIN1, PLIN4, SEC24D, PGP, HSPA4L, UBE2V2, PSME1, DYNLRB1, DCTN1, PCDHGB7, RTCB, LANCL2, NUP37, AKT2, KRT78, COL3A1, CNDP2, RALB, PSMD11, EPB41L2, RPS3A, PCDHB11, NUDCD1, CHST3, COL4A1, SUPT16H, MYL6B, MYL11, ICA1, MYH2, TNNC1, ISG15, PXDN, BABAM1, MCM3, HS1BP3, GATD1, HOMER3, USP9X, ZNF207, ZNRD2, GBE1, MAN1B1, FABP3, MYBBP1A, PLS3, GC, BTF3, DRG1, SRSF9, ATP1B1, GLUL, GRN, RANBP2, GLT8D1, RBMS1, ARIH2, KARS1, PODN, RAP1GDS1, ARHGAP17, RBKS, POFUT1, LANCL1, GNAI2, LEFTY2, LDHB, GLA, COL5A1, RPS20, NME1, UPRT, HMGB2, TOLLIP, RBP1, NOP2, ACTR2, MRPS5, GLB1L, THBS2, F11R, BTD, EIF4A3, IFITM1, UGGT1, CDK2AP1, ANXA6, IQGAP3, PEPD, ITGB1, GALNT10, NHLRC2, GBP4, PPP3CB, EIF4A1, ACAT2, TINAGL1, LTBP2, OTUB1, SLC39A5, OLFML3, PRDX3, COPS2, CANT1, VPS33A, KPNA4, GIT1, ILKAP, ABI1, OVCA2, G3BP1, DHX36, PPP6R1, PDCD6IP, B4GALT1, FAM20A, IPO4, METAP2, LARP1, SUCLG2, BID, PDIA6, MLH3, KIF11, MAPK3, ACYP1, DDX46, TXN, ROCK1, MYL9, RTCA, MAP2K2, MYL1, ANGPTL4, RPL9, PLP2, OLFML2A, TXNDC12, RPA1, STAG2, MSN, TFE3, ACTR1A, CDH11, KRT1, G3BP2, PSMC2, DNPEP, VBP1, RRS1, CAD, EVPL, COL14A1, NLE1, SCFD1, FUCA2, RANBP1, TCN2, EIF2S2, ELAC2, PCDH7, COL2A1, S100A14, RPS11, BKGD, OAS1, TRA2B, IGFBP3, CHL1, NIBAN2, DKK2, HSD17B12, SETD3, CDK5RAP3, UCHL5, EXOC1, RPL18, UBXN4, ANXA8, MYLK, RPL30, NEK7, SF1, POM121L2, PCP4L1, ALDH1A1, MANF, CYTL1, COX6B1, RPL19, POLR2H, HSP90B1, TMBIM1, PSMD1, PGRMC2, REXO2, RPS26, PDGFRL, PCBP3, CTSZ, PKM, MIF, PROCR, COL4A4, GRHPR, CSE1L, RAB5B, GALNT2, GSK3A, SDF4, DNAJB4, ITIH3, COMMD1, RBMX, HNMT, HSPG2, ITGA5, STK26, STXBP1, STAU1, TRIM3, WWP2, LSM14A, PPA2, CTSS, TFRC, IDH1, THUMPD1, KPLCE, KRT81, RIPK1, FTL, GLUD1, UBE2Z, AHCYL1, FHL2, POF1B, SORBS3, AGBL3, HNRNPUL1, TRH, MOV10, NID2, SUPT5H, LOX, DCTN4, TPMT, RARRES2, GIT2, LOXL4, CDK1, CTNNA2, EML1, CARM1, LRRC32, SOD1, EIF5, COPB1, LIMA1, FOCAD, CCT3, HOGA1, CCL8, DENR, TFG, PLD3, FUCA1, PGM1, STAMBP, ATP5F1A, HNRNPDL, PARP3, FOLR2, AIMP2, KDELR2, VAMP7, DPH5, TBL1XR1, PBK, RANGAP1, COL6A5, CCDC22, GALM, MACF1, GUCY2C, VPS51, AVEN, AAK1, SRSF1, NES, NUP62, STIP1, SURF4, SART3, CAPRIN1, CHRD, TPRKB, UBA5, KHDRBS1, RNASET2, DDX39B, NPLOC4, THRAP3, GATD3, PGM2, PSMB3, LAMA5, LZIC, ENO2, DHFR, CNN3, PTMS, NOP56, PSMG1, FARP2, SMC1A, FNBP1L, PSMD3, MX1, H1-5, COL11A1, UBE2O, PTPRJ, ATP6V1D, SERPINF1, PFN2, NTN3, NEO1, DHRS11, GLO1, TXN2, LTF, DPYSL3, SERINC3, PPP2R2A, CMBL, CTSA, SIRPB1, EXOC6B, MAP4, PACS1, SUB1, TBCB, ELAVL1, SHMT2, SHC1, PPP3CA, FBL, C9, LYZ, GSPT1, EXT1, AKAP12, OR2T4, RNF114, PPP1R2, MYO1F, VPS18, PRPF19, PPM1B, DKK3, NUP160, CFC1, BMP1, GDI2, CAPN1, EIF4H, TNC, TUBB6, PLIN3, ACO2, HIP1, ARPC3, SERPINB9, MINK1, HNRNPH2, PRDX5, COL4A5, P3H3, ARF1, CPA4, CASTOR2, NSF, PTER, FGF2, POLA2, IMPDH1, COPG1, EEF2, HNRNPA1, LMNB1, PSAP, NOLC1, NUBP1, BUB3, MYO1D, SLC38A2, S100A16, SERPINA10, PEA15, NMT1, PLS1, KRT18, SNRPN, HDLBP, EIF3E, STAM2, PGK1, AIF1, PCMT1, WNK4, LSAMP, TCP1, CD47, PCYT1A, IGFBP6, TNPO1, GSTP1, GALNT16, AAMP, INF2, THOP1, LYPLA1, NME2, HEATR1, PLAA, NCAM1, APLP2, GPHN, ADAMTS4, AHSG, ANXA1, DNAJB1, HSPH1, EIF2B5, ALDH7A1, SRRT, PSMD2, AP1S1, GORASP2, EPDR1, PCOLCE2, B3GLCT, MOB1B, NAMPT, GSS, RABGGTB, COL16A1, IFI44, LGALS9, ACAA1, NSFL1C, CD14, PTPN11, GOLGA4, SDC2, FILIP1L, SCRN2, UBA52, LGALS1, ALKAL1, GFPT1, NQO2, PAIP1, SPARC, IL33R, CNN2, EHD1, RELA, MAVS, KRT5, MYOT, EEF1B2, RNF25, DHX58, COPS4, SNRPF, DHX15, SUMO2, GLRX, FMOD, MYH14, USP14, GCLC, PSMD7, RPL7, LRTM2, HMOX1, SRSF11, ASNS, MRPL11, ADA2, KMO, GPX7, H2BC17, NIFK, B4GALT4, TNNI1, NLGN4X, OSBPL9, KCNAB2, TATDN1, SLC16A1, FST, AP3B1, APOA1, MAP7D1, DERA, TRAPPC2, ADAMTS1, ACP1, RRP12, CASP8, MAP1LC3A, DEK, DNHD1, ITGA2, NOTCH3, XRCC5, LSM12, CYFIP2, IDS, UBE2E1, FRYL, ASAH1, EIF3D, RAB1A, GJA1, SIL1, HTRA3, MGP, MYBPC1, POLQ, GOLM1, PGAM1, HP1BP3, SERPING1, ATP6V1E1, LSM3, PPP1CB, AP3M1, CTSK, DIP2B, GLG1, COA7, SNX9, STAT3, UBAP2, VTN, GPD1, SDC4, ELN, AAMDC, SLC4A7, DHRS4, DSP, PSMB7, ITGB3, ARFGAP2, FYN, VPS35, ARHGDIB, TBCC, COL4A3, PLOD2, SRI, GRIPAP1, PPP1CC, CLINT1, SGTA, BCAT1, ALDH3A2, ANXA2, TNS3, CTHRC1, NUDC, HUWE1, RPE, CGREF1, GMFB, GSTM3, MAT2B, SERPINI2, SEPHS1, PPP6R3, DDT, SSU72, PURA, SEC14L2, LAMA1, PCDHGA10, DBNL, RAB6C, COL5A2, OSMR, C1R, COL4A2, KRAS, TUBB2B, PUM3, CSRP3, QDPR, DNAJB11, CORO1C, GFAP, STRIP1, NIBAN1, KRT36, DDX42, COMMD5, ARPC4, PEAR1, CDH20, LUZP1, UBA3, ATG7, ADK, MYOF, RHPN1, ELP3, MMP14, ACLY, ZNF470, RPIA, DYNC1I2, RALY, U2AF1, RPL14, RPP30, MMP7, PTK2, PSME2, ERC1, ACADVL, PTN, PFDN1, SMOC1, EEF1G, TNS1, UAP1, FAM120A, ST8SIA1, ARHGEF1, GMPS, PRMT1, CALR, NRBP1, CXCL16, PABPN1, RHOG, ENPP5, ITGAV, TXNL4A, SEC23B, COL7A1, KLC1, NAPA, PLOD1, CRIM1, SNX1, MROH1, PCBP2, PSMC6, TSNAX, RARS1, FBP1, EXOSC2, SMARCC2, ASRGL1, PLA2G4A, LMCD1, SULF1, PDLIM4, ARMCX3, VPS36, RUFY1, ABCE1, NAXD, GEMIN5, KPNA3, NCK1, TRIO, RPS24, GART, MTAP, HMGA2, TOP2B, EIF3G, SGCE, SRSF3, CAV1, TECTA, SORD, GOPC, CHD4, NRDC, QKI, UBE4A, ESD, IFI30, MYH11, VPS28, NUMA1, ADH5, PRSS23, SDC1, MYO1C, C1QC, MYEF2, RPS23, MCM4, UBE2V1, FKBP14, ACTB, CASP6, TBC1D13, SORT1, ACSL4, G6PD, NCCRP1, PPP6C, RCC1, PCOLCE, PALLD, NCSTN, SYAP1, IGF2R, HPX, HMGA1, PSAT1, HBB, KRT6A, LRP5, KRT75, DNM2, TSLIG1, ATIC, NUCB1, CWC27, DBN1, TRIOBP, NPTN, DHX9, PSMC1, NAP1L1, FUBP1, C1QTNF6, MARCKS, ROBO4, C1QA, DVL2, PSMD14, H2BC18, PFAS, S100A6, EDC4, USP15, SKIC8, ARIH1, OGN, LRRC49, GNPDA1, CMPK2, ARPC5, SMAP2, NAGLU, RAB8A, IFNG, EIF4A2, HAGH, SERPINB10, SPECC1L, EIF3I, SBDS, GMDS, SERF2, SF3A1, ARPC1A, PABPC4, TMPO, EFNA1, HNRNPUL2, PPP2R1B, LTBP3, PVR, KPNA6, NAGK, FBLN2, ASCC2, HSPD1, MICAL1, ARF4, CBL, MOB1A, SH3BGR, C2, GAPVD1, MATR3, EIF4E, NUCB2, ATOX1, CUL2, FKBP5, ARPC5L, HPRT1, MAT2A, PROS1, ACTN1, ARSA, CARS1, STRN4, ADAMDEC1, TGFB3, HNRNPM, ATG5, IGFBP7, RPS6, EIF4G3, LAMA4, NRP1, UBE2D3, DDX23, TM4SF1, EIF3M, EIF2B1, PCNA, P3H1, NXN, SFRP2, NCBP1, DYTN, SNRPD2, PARVA, TIGAR, CEP85, HBE1, CRIP3, XYLT1, GYG1, DAB2, CACTIN, YWHAE, GSTO1, FBP2, CCT5, DPY30, SERPINA3, RPS12, SYNE2, MRPS11, EZR, CA3, GAPDHS, POGLUT2, TCEA1, PTK7, FLG2, CSDE1, PDIA5, ME1, LOXL1, STOM, UFM1, FBLN5, CNOT7, CHI3L1, PRMT5, ARMC10, HNRNPK, RCN3, BCLAF1, NUDT2, RAB7A, EEF1A1, WDR55, DNAJC3, GFPT2, RENBP, PUDP, HMGB1, IGFBP5, APP, ACADM, ANGPTL2, AKR1B1, SRSF5, GALC, HSPE1, INPP5K, SLC2A3, RABGGTA, IQGAP1, GANAB, M6PR, MYH10, PCBD2, SCRN1, NEXN, RPS18, YWHAZ, RPS27, CFL1, MPZL1, PRPF8, DDAH1, PAFAH1B1, CSF2RA, CUL1, ALDH1L2, SPP1, CORO1B, TJP2, LAMB1, PTPA, CPD, PRKCSH, SMPDL3B, SRSF12, STRN3, MAP1S, KRT10, PUF60, BAX, ARSB, CCT2, KIF2A, CRYL1, RHOA, RAB2A, AP2M1, MTA2, ARL6IP1, LHPP, SERPINE2, ANXA7, MRPL12, FARSA, CRYGS, PGAM2, BIN1, ELP2, CNTN1, SMPD1, MAN1A1, DUT, SF3B3, GLB1, MNMIP1, AP2S1, CAPZA2, THBS3, CUTA, PTGR2, MRC2, RRBP1, PLAT, RABGAP1, CPPED1, CDH10, NEDD8, CUL5, SERPINB8, TBR1, CLIC4, PDE6D, PREP, ALDH1A3, NSUN2, BLVRB, ARFGAP3, UBA1, CYCS, ACTL6A, ADD3, RUVBL2, DNASE2, PPIA, MAP2K1, USP7, WDR5, DDX17, TRAPPC2L, TLN2, MAPK14, BOLA1, CNOT1, ZNFX1, NANS, PHLDB1, IPO7, TARDBP, EIF5B, CXCL9, DNM1L, TBCE, PHGDH, NLN, SKIC2, TTLL12, SLIT1, PLBD2, PPP2CA, PDXK, CSNK2B, USP10, EMILIN2, DYNC1LI1, CYB5A, PSMB5, BLMH, PRKACA, PFDN5, RCSD1, STK10, RAC1, SNTB2, ASCC1, GIGYF2, EPS15L1, MAP2, SHQ1, GYS1, NCKAP1, HAUS3, FH, COL8A1, IFIT1, RAET1E, CAMK2D, DPP7, NAP1L4, SMARCA5, IPO9, TRMT1, BAG6, ARHGEF7, ARL3, EHD2, RAB10, GMPR, GALK1, HK1, CRHBP, OLFM1, KRT84, SPR, MAMDC2, CTNND1, SEC23IP, AP1B1, LUM, CCT7, FERMT2, HNRNPD, HYPK, PLEKHB2, LDLR, TUBA4A, MYPN, GALT, THBS1, PCSK1N, SNX5, SEC31A, MTHFD1, RPL13A, MPI, PRDX2, DIAPH3, TNNC2, SPON1, FRMD4B, ADPRS, RAD23A, LAMB2, EIF3J, RPL3, PYM1, DDR1, INPP1, MFGE8, RLBP1, LDB3, NDUFAB1, COL12A1, RHOT1, VDAC1, GAL, CLIP1, PCYOX1, RBBP8, COL9A2, BAG5, LTA4H, NFKB2, LRPAP1, RCN1, VPS45, ALB, DCTN6, MMP2, CA13, KANK1, FBLN1, LTBP1, TF, PSMB1, F3, NGLY1, XPO7, TBCD, SRPX, VPS4A, GUCY1A1, TMED9, VCP, BAG3, NIT2, SNRPA, PTPRK, SND1, CCL5, PRTFDC1, SH3GLB1, NUCKS1, HIF1AN, SAT2, OPTN, CHURC1-FNTB, STC2, CD5L, SNRPD3, SEPTIN10, ITM2C, HEBP1, CEP43, URM1, PAPPA, CPQ, MICALL1, TPM2, RPS3, CTH, IFIT3, KIF5B, NECAP1, TNNT1, SERPINB1, ALDH9A1, PSMC3, STAM, KRT8, AIFM1, BCL2L13, NCBP2, APOD, YWHAB, POR, KPNA2, LRRC40, SRP54, CSTB, MYH7, ALDH2, PTGFRN, UEVLD, DCN, FRZB, FADD, GSR, NONO, STK39, SMARCD2, VTA1, GOT1, GCN1, UBFD1, SMC3, COTL1, NID1, PPP2R1A, AKAP8, CPSF7, A2M, STRN, CNOT12, MALT1, ATP5F1B, PRPF4, TPI1, EXOSC5, SEC24C, HSPA9, SOD2, NARS1, HNRNPA2B1, AKR1A1, FABP5, DNAH3, RARRES1, VAT1, VASN, NUP50, ANP32A, SMTN, ARPC2, RPL6, UBE2H, YARS1, RTN3, CDV3, ECM1, CDH6, QSER1, CARD10, FBLN7, RPL24, MSTN, PICALM, CYRIB, GNPNAT1, ACADL, MGAT2, DOP1A, XPO5, ADI1, ROCK2, PDGFB, H2AZ2, IL10, RCC2, PRKAR1A, PSMA4, ILK, AGFG1, HMSD, TYMS, ACTN4, RBPMS, SNX32, HCLS1, AP3D1, SPTBN2, GID8, CRYAB, KYAT3, PFKM, COL15A1, TRIM47, DDX19B, SMU1, CCNK, NACAD, RRM2, RPL26, TNFRSF1A, PTPRZ1, FBN1, ENSA, PSMD4, SMAP1, POSTN, EPS8, RFK, PPIH, TNF, IKBKG, BABAM2, SPAG7, HNRNPF, PSME3, PTX3, HBS1L, SARNP, UBE2I, NHP2, SRSF6, EGF, SET, RBM4, MAP1B, PLAU, UROD, HADH, SDCBP, DNAJA4, BBS7, PSMA7, SEPTIN6, MAPK1, TMSB10, PRPSAP2, HSD17B4, LMNB2, TRUB2, RPS9, BCAS2, SLC2A1, CTSH, MERTK, DYNLL1, YBX1, AHCY, ACTR3, CSNK2A2, IDE, RIPOR1, PPM1F, CDC42BPB, CYB5B, MSI1, GSTM4, SIRT2, MAPK10, CYB5R3, UBQLN1, PGLS, RPL11, EEF1D, RPS15, ARHGEF17, NUP214, CSTF1, ITGA8, RPL17, ADSS2, RTN1, MGAT5, COL5A3, CST3, UBA2, MOB4, ECPAS, GSK3B, NPC2, RALBP1, SRSF4, SCG2, MEIOB, MOB3A, CPOX, CAPN2, ANKMY2, RABEP1, NRP2, CS, ARPIN, ANP32B, CCDC93, PPFIBP1, PDIA3, TALDO1, LOXL3, CDH2, DCDC2C, CKAP5, WDR26, PPP1R7, CSF1R, ATP6V1G1, DCTN2, SULF2, SMPDL3A, TPM4, EEF1E1, ADAM10, RPL32, PPID, UBR4, CAPNS1, RPSA, PSMD5, PSMD6, SYNPO2, PGD, CXCL10, SF3B1, PFKL, CAPZB, GOLGA3, WNK1, PEF1, CCL2, GNA11, C3, VAPB, NOP58, COPB2, PDLIM3, CD9, ADGRL2, CCDC61, WASF2, GRB2, PFKFB2, UCHL3, RHOB, EIF1AX, CLNS1A, PRPS2, SSB, QTRT1, RPN2, DDRGK1, TMSB4X, CCL19, DYNLT1, SLIT3, CPNE3, DNAJA1, API5, GBP1, SERPINH1, PRDX6, SSRP1, CP, FLT1, DDX21, PPP1R14A, DCPS, AGRN, PFKP, NPEPL1, GNAS, MMP19, XPO1, EPRS1, SPARCL1, STX18, HOOK3, SAFB, PSMB8, DIAPH2, LGMN, HDGF, PITPNB, MRTO4, PARP1, NBL1, EIF4EBP1, ACSS2, TIPRL, CHMP2A, CHMP5, IRAK4, PTMA, PDGFD, RCVRN, ARF6, VARS1, COL1A1, PTPRS, COPS7A, RBFOX2, ALCAM, COMT, ANXA5, FXR2, NASP, ENO3, PAPSS2, EXT2, KRT27, JAKMIP2, MBNL1, RRAGC, TACC2, MAPT, EEA1, RPL29, SMS, CUL4B, GNAQ, NRCAM, LCP1, GFUS, DCPH1, VAC14, PAM, NUDT9, YIPF3, RTN4, NAAA, ATP6V1A, HRNR, GKAP1, CASP3, TSHZ2, RBM3, RWDD4, MTREX, SORBS2, FER, FKBP9, RPL13, PCDH1, ATL3, VNN1, SEMA3B, ATP2A1, PRRC2C, SYNCRIP, LMNA, DCTN5, BMP4, TLN1, GTF2I, RNASE4, USP39, CSTF3, PABPC1, CAT, SDHA, IRF3, RPL10A, BCAR1, UNC45A, CCL11, ATXN2L, ACTN2, BZW2, SLIT2, STX12, GSTA4, SPTB, CPE, PNP, CAPZA1, TES, MCAM, YAP1, CLU, PMP2, JAM3, FBN2, MAN2A1, EIF2B3, BTF3L4, PDLIM5, IL4, SAMHD1, PYGB, LIMD1, KIF14, CBR3, HNRNPR, NAA50, AARS1, ERH, ACACA, DNAJC17, ADGRG1, FAF1, FKBP10, CWF19L1, COPA, JPT1, TMPRSS6, ADAM19, PRPSAP1, PPP3R1, PPP4R1, APEX1, SCIN, ECHDC1, SCG3, MIX23, PAAF1, VCAN, GMPPA, EFL1, SUCLG1, ACTA1, VDAC2, PLCB3, DDX18, IL18, COL21A1, WASHC5, NUDT18, CLTC, FAM169A, CFL2, ANTXR1, CERT1, ANP32E, FMR1, RAN, TIMP2, CA2, ASAP2, DAZAP1, RRP9, PPIB, TIAL1, RPL27, MINPP1, CLASP1, RNF213, AMDHD2, PITHD1, OXSR1, APEH, ARHGAP1, CCAR1, NEU1, CCDC6, EPB41L3, PLOD3, GIMAP4, ATXN2, RPS13, PAPOLA, MDH2, MACROH2A1, CEP128, GNS, KHSRP, TRAP1, SF3B2, RAB5C, RPL28, INTS9, PTBP1, GOT2, TPM3, SAR1A, COL6A2, RNMT, CSF1, WIPF1, CKMT2, OSTF1, LDHA, GUSB, HINT2, CCS, CDC37, FLNB, TAGLN, STRAP, GALE, UBE2L3, PDE5A, EFTUD2, PSMB6, YKT6, MYO6, ERP29, CUL3, ACTA2, CD276, EIF3A, RRM1, FLNC, XRN2, HSPA5, RAB35, ECM2, EFEMP1, HEXB, SH3GLB2, VCL, ANK2, MMS19, ATP6V1H, GAA, RBM25, TOMM20, SRGN, RBM12, GNAI3, GPC4, RRM2B, DBI, PCDHGB1, COPS3, ARPC1B, TPR, ERAP1, CANX, POP1, PADI2, FAT1, RPS10, ADAM12, KPNB1, CHID1, VPS26A, FNDC1, POFUT2, ACY1, GLRX3, SH3BGRL, TBCA, ACO1, RUVBL1, CHMP1A, TRIM5, ITGA3, NEK6, MATN4, CIRBP, JAG1, GUCY1B1, SEPTIN8, HEATR5A, ATXN10, RPL35, SNRPC, TCOF1, WNT5B, COL17A1, COL6A1, AGPAT1, ALDOC, FUBP3, IQGAP2, PDLIM1, HMBS, DST, CD2AP, POGLUT3, OLA1, JUP, KNG1, ACOT7, TGM1, CTSB, BPIFA1, FASN, LRRFIP1, ERP44, KCMF1, AP2A1, TRIM25, UXS1, SF3B4, AP2B1, PCBD1, DDX6, OSBP, MAPRE3, U2SURP, VPS16, NTAN1, ZYX, ACP5, LRP1, C1QTNF1, PUS7, FN1, MDH1, LAMP2, NECTIN3, SNRPA1, ARFIP1, AFP, NCALD, USO1, DDI2, ICAM1, HAPLN3, UBA6, HOOK2, NAE1, LGALS3, RPS17, TLL2, CRYZL1, AK2, GBA1, RORA, ATP6V1G2, TMOD2, SERPINC1, KRT74, CLTB, ABR, PEAK1, TMOD3, LSM2, SRSF7, PA2G4, RPA2, ARHGEF40, NAA15, PPP5C, PLA2G3, NECAP2, PHF11, PPME1, TPP2, ILF2, PGR, BUD31, WASHC2A, CTNNA1, ARHGEF2, USP24, SRSF2, CNPY3, CCDC25, SEPTIN7, PMM2, ABRAXAS2, DLGAP4, TPM1, COPZ2, PAK2, RPRD1B, CCDC80, CLIP2, CC2D1A, PZP, DES, CHADL, INPP5J, RAD23B, MYCBP, CSNK1A1, CES1, COL1A2, PGGT1B, SRM, INPPL1, ESAM, ATP2B4, HYOU1, FTH1, VLDLR, SUGT1, SLC1A5, PSPH, TXNL1, CTBP2, RSL1D1, LYST, RASA1, ANXA4, PTPN6, MYH9, SCARB2, RPL12, LAMP1, SH3PXD2B, MMP1, HSPA1B, SUMF1, WBP11, MED12L, EFEMP2, RACK1, MTDH, RBM8A, DDX1, COMMD10, VPS37B, LAMC1, PDGFRB, ADD1, SLK, CNN1, RNH1, PNPO, AP2A2, LAMTOR2, BIN2, EXOC2, SERPINA1, IDH2, ITIH4, CNPY2, TAB1, UCHL1, VCAM1, PFN1, GIPC1, PSMA6, RCN2, NAP1L5, LZTFL1, TGFB1, SUPT6H, SPAG9, GLOD4, CAST, CASK, TAGLN3, FKBP7, PAICS, GGA1, AP1M1, HCFC1, ARCN1, TNIK, SNX18, ANKFY1, GMPPB, COPG2, SMYD5, FIS1, SETD7, COPS5, CPSF6, COPS7B, EPHX1, UGP2, SGO2, NPC1, RPLP1, UBE2G1, SNX2, IGFBP2, MRI1, UBE3A, NCK2, ANGPT2, HNRNPAB, DNAH1, PRKAR2A, ABCB11, SEC24A, LIF, PLCD1, ZC3HAV1, LARS1, EFNB3, ARL1, VEGFC, ATP5ME, A2ML1, GPI, SH3BGRL2, IGBP1, DSTN, EWSR1, IGLON5, LMAN1, FNTA, EHD4, CCL23, PRPF40A, PRDX4, SELENBP1, DENND10, ACAT1, RPS25, BICD2, FARSB, TPD52, HNRNPU, PTGR1, ADPGK, TSPAN6, LIPG, LIPA, TTYH3, CKB, IGFBP4, BGN, HSPA4, CALU, CCN1, ILF3, AKR7A2, FGD3, HNRNPA0, RBM39, CTSD, TGFBI, ARMC6, SNRPE, KRT77, DIS3, NHLRC3, NAXE, CKM, SART1, EIF2A, KPNA1, AP1G1, RPS28, EIF6, RAB5A, ENAH, GNAI1, EMID1, SKIC3, NOTCH2, IMPA1, KTN1, NPEPPS, ST8SIA4, ENOPH1, CAND2, ABHD14A, SCPEP1, DIAPH1, IFI44L, HSPA12B, RPL4, ICOSLG, PCDH17, TNPO3, ACIN1, MVP, PFDN4, CFI, ACBD3, PFDN6, ATP5IF1, MAP1LC3B, GATAD2A, COMMD7, PDLIM2, RPS8, PPP1R12A, PSMB4, SRPK1, CAP1, FAF2, MYO1E, SERPINF2, CLSTN1, CRMP1, ST3GAL1, SNRNP200, ITM2B, PTP4A2, YWHAQ, HDAC2, RAP1A, GOLGA2, ZPR1, PDZD11, RBBP4, RPL37A, VPS4B, PRELP, DSG1, CDC5L, PARVB, DSC3, HEXA, SEC23A, RDX, KRT14, LRRC59, EPS15, FBXO6, PPP2R5D, CD320, PYGL, XPNPEP1, LNPEP, OGT, PLRG1, VPS26B, DKC1, NPL, CD109, ITSN1, FDPS, NUB1, ARL6IP5, ADAMTS7, EHD3, MAP1A, PTPRG, BSG, CORO1A, SERPINE1, DUSP14, SEMA7A, NDRG1, PKP1, MAPRE2, FKBP3, UBL7, BZW1, ATP6V1C1, THY1, METTL1, HNRNPH3, MYO10, USP8, IFI35, UFC1, KIF1B, GNL1, RANBP3, CSK, ABHD14B, SMARCA2, PPP2R5E, EIF4E2, STMN1, MEMO1, CALD1, STAT1, IPO5, RAB11B, UMPS, EIF4G2, RPLP2, HMGCS1, ESYT2, CPNE1, FOLH1, ITGA1, AHNAK, MDK, FHOD3, RAB11A, H3-5, MAT1A, SPATS2L, MASP1, RAB14, TAF15, ADSL, HNRNPH1, FKBP4, NAA25, CKAP4, DLG1, PYGM, SF3A3, HSP90AA1, NCOR1, CHRDL1, PRDX1, DNAJC10, PSMA5, ACAP2, CD151, CDC42, SEPTIN11, XPOT, LRRFIP2, SLPI, ANPEP, USP5, RPL8, RAI14, PPP2R5C, PSPC1, TAGLN2, LOXL2, PARK7, ATP4A, TKT, WDR48, CAMK1, EIF4G1, RPF2, ITIH2, DPP9, ADAM17, MMP9, ATP1A1, IST1, TJP1, SEMA3D, AIMP1, PGAM5, SLC3A2, LACTB2, DUSP28, AGO4, NEDD1, NPM1, SRP68, CRLF3, YTHDF2, DGKA, TOP1, MAPRE1, ENY2, GOLGB1, CHORDC1, VAPA, GBF1, DCLK1, GAPDH, CDKN2AIP, P4HA2, CTNNB1, RPL36, UBE2L6, FSCN1, PKDCC, PDIA4, TRIM21, RPL23, LIMS1, AEBP1, RAE1, KRT12

Column: DataSheet2.xlsx-Suppl_Table_4_pRMG_Lysate-Gene_Symbol
Caption: Click here for additional data file
Genes (988): MAN2A1, POLR2H, ACSL3, PGRMC1, TLR3, PRKAR2A, DES, THY1, RPL6, SUCLA2, SFXN3, MT-ND3, MGAT2, AKR1B1, RP2, PSMD2, TXNL4A, CPNE3, CD151, IGF1R, PPP2R5D, TMEM39A, NDUFA8, MAVS, CAMK2G, ENTPD3, DDR1, PCCB, PARP9, RPL29, PAFAH1B1, CD40, RPS28, ZC3H13, NUP43, NLE1, DDX24, MT-ATP8, CALB1, SEC23A, LIPE, PPIA, RPL26, EFTUD2, FTL, UBE2I, BZW1, RPLP1, GNS, FUNDC2, LUZP1, DLST, COX6B1, NME1, YIPF3, RAN, GOLGA1, SLC16A1, SLC12A2, DKK3, GLUD1, HNRNPA1, AASS, ATP5ME, MSMO1, CCN1, CDK1, FBXO6, FAR1, TAGLN, VPS18, MSR1, DPY30, CAMK2D, CSTF1, ATP5F1B, RABAC1, RCSD1, EXOSC3, FDPS, PI4K2A, CHCHD3, SIPA1L1, ARCN1, GATAD2B, HMGB1, PNN, RCN2, GOLGA3, AP3M1, CPPED1, PDSS1, EMP3, VPS33A, KRT8, CTSK, MRPS26, SSRP1, ITGB3, MAPRE1, XRCC5, STT3B, DYNC1I2, PPOX, PMP2, ATP6V1H, UBE2L6, GOLT1B, PHRF1, NOL9, DNAJA1, AIF1, PRDX6, CCDC22, GLYR1, FGL2, ZFAND5, RBM27, E4F1, SART1, SNRPA1, CLDND1, PHB2, L1CAM, LAMTOR2, RPS17, ARPC1A, CNDP2, GMPPB, TRIM29, FKBP8, NUP188, GNAS, GNL3, INPP5A, S100A16, ITGB2, RNF185, MRPL24, ARHGEF2, DNAJB1, METAP2, PDHA1, PRPS2, CD14, PCK2, TMEM63B, MTX1, PHGDH, ARF1, SCARA3, HINT2, NOP56, STX6, CLCA1, OAS1, CDC37, PRMT5, CAPNS1, NUP54, LMF2, SPCS1, NSFL1C, LAT2, IFIT1, ATXN3, DCTN6, SRI, CSNK1A1, AIMP2, MAGT1, LTN1, OSTF1, CLDN6, CANX, GNAI3, DHCR24, BID, EPS8L3, PRPF40A, SDAD1, ETFB, PFN1, MGMT, WDR26, GALK2, SQLE, TMOD1, PSMD7, SMU1, EEF1B2, EIF2A, PTPN6, SCAF4, CTSZ, THBS1, C2CD2L, CHCHD4, CST3, YWHAB, CRYAB, MYO1E, UROD, ACACB, STT3A, MFSD8, LAYN, DCAF8, PCDH7, SRSF6, RPL7L1, PSMA5, CHMP1A, RPL36, PTPN1, PRDX3, FOLR2, EIF4G1, SLK, IKBIP, MFGE8, COPB2, ATP6V0A2, PARP1, CCL2, PXDN, LIMS1, TINAGL1, VCL, CLGN, RPL13A, HADH, PSIP1, PRKACA, DNTTIP2, SSR3, PCNA, OAT, CUTA, RBM3, ACTA1, DAD1, ARF5, TBCD, RABGGTA, EFNB2, HSPA4, CPSF7, SNAPIN, EBP, STAT3, C1QC, TMSB4X, URM1, ALDOC, MTMR10, BRD3, EIF4H, P2RY6, COL1A1, SLC33A1, ARAF, DDRGK1, AP3M2, DYNLRB1, MYL9, TFRC, NME2, NOTCH4, PSMC1, ILKAP, PRDX2, MRPL44, CNPY2, IFI30, ANPEP, DPM1, RBMX, PSMA4, GMPR, KARS1, RAB11B, FUT8, MANF, RPLP2, PSAP, CP, HNMT, PABPC4, LPCAT1, NSUN2, SCARB2, ZMPSTE24, EDNRB, DHRS4, GBP2, TAF5L, SBDS, UBE2V1, RELA, ZNF207, TBR1, ABCE1, MICU1, SMNDC1, ITGAL, SLC25A1, CPD, RANBP1, STRN, ANTXR1, MAP7D1, CBL, TTYH2, TSNAX, EEF2, GFPT1, CACNA2D1, PLSCR3, CYCS, SNTB2, MGST3, EXOSC7, ATXN2L, CFL2, BCAT2, MRI1, LGALS9, IDH3A, CEND1, ANXA8, SFRP2, WDR5, ETFA, CDH11, SHQ1, CSGALNACT2, MOGS, CTNND1, SRRM2, DHX58, ADK, PPP6C, RPL35, ABTB2, NUDT9, POFUT1, RPL8, INPP1, BUB3, PURA, DDX39B, PRKCSH, ARF6, KIF11, PSMB6, COPS5, IFITM1, HPCA, PRKAB1, CCDC167, INTS5, NF2, MT-ND5, RAB14, CYB5A, TIAL1, C1QA, CUL5, PEX14, SNRPC, SEC23B, TMPO, PTP4A2, MGP, FABP5, IRF3, SCAMP3, PSMB8, RTN3, MDK, ADNP, ANXA2, MRPL13, RPS11, JTB, TMEM59, SMARCA4, PLIN2, BAX, U2SURP, OSBP, GNPDA1, MRPL17, FTSJ3, CLDN11, NUP62, KRT1, RPS15, COXFA4, CD59, MATR3, SOD1, HYOU1, CSNK2B, ARMCX3, PEDS1, GHDC, OPTN, GNAI2, DNAJB11, ABCB7, FUBP3, NME3, LEO1, SRSF4, FCER1G, ARPC3, BPNT2, TXN, ANXA1, PPP3CB, BMPR2, SRM, ACTR1A, PSEN2, GOT1, STX5, ITPR3, TERF2IP, MAP1LC3B, SCD, PPID, PSMC6, PDHB, GATAD2A, VAPB, RAD23B, MRPL16, LZTFL1, TM2D2, NDUFA11, PPP2R1A, ALDH18A1, BRD4, ARMC6, SRSF1, GLRX, ATP2C1, IKBKG, PRDX1, LACTB2, PRKRA, ERH, PRCC, YARS1, LMNA, PGRMC2, SMARCA5, SYS1, SRC, AATF, NCALD, MAP2K2, RHOA, CNN1, RPL3, SAR1B, EXOC1, CTNNB1, CHD4, SLC30A7, MEMO1, ALDH1B1, ATP6V1D, ARG2, SRPK1, TXNL1, NUP214, TJP2, NUFIP2, CNOT3, PSMB4, S100A14, AP2S1, NUCB2, RAB35, RPP30, TM7SF2, ATP5F1E, RAB9A, S100A8, ADD3, VRK2, SELENBP1, ESD, SYP, ADH5, ZFAND2B, HNRNPF, NAA50, TMX3, TSPAN6, OTUB1, EHD2, RPS12, CHID1, CADM3, LMNB2, DEGS1, LRCH4, LRRC8C, ALG10, TUBB2B, P4HA1, NOL6, RANBP3, UBE2L3, XPC, ZFP36L1, DVL2, TBC1D17, RPL18, CTSH, RPL32, CTTNBP2NL, SPG21, TMEM201, PFDN4, AGPAT1, NEXN, DYNLL1, NDUFS2, UNC45A, NCLN, ZYX, JAG1, ARPC5, PCBP2, RAB11A, DNAJC17, PAIP1, PNKP, ORMDL1, ATP6V1C1, COPZ1, DECR1, SCYL1, MMGT1, FKBP14, RRP8, RPL9, HSPA12A, TTLL12, SRP54, GLB1L, ZC3H11A, TRMT6, CAT, SNRPA, MPI, ACADM, JUP, NRAS, TMUB1, CHPF2, PLCB3, CNN3, SGTA, CASP3, CTNNA1, TMEM63A, PTER, PPP1R10, SERF2, VAMP7, ENPP5, TPM4, ENO3, RAB8A, PCBD1, ACADL, OLA1, DCAF13, YIF1B, TBCB, SPRY4, THUMPD1, NCBP2, CROT, ATP5MG, ERLIN2, ALDH2, COPS3, COX6C, HMGA1, GSTO1, EIF4E, RTN1, PLP2, MT-ND4, SMYD5, IMP3, CAPN1, LOX, PSMB1, NXF1, EIF3M, BCLAF1, PABPN1, EIF4A1, PRDX4, BCL2L13, COX7C, G3BP2, TGFB3, F11R, MKNK1, TMCO1, APP, RAB34, PLEK, CDC42, ATP5PB, AIFM1, COX7A1, LIPG, RPA2, DNAJC19, TPI1, GLUL, PTGES, VDAC1, FTH1, ILF2, IPO7, RPL30, APOA1, ARL6IP5, TMED7, PFDN6, SMPDL3A, PCOLCE, PDIA6, COPA, NHERF1, SNRPF, ANKHD1, SF3B4, TGFBR1, PIGT, NGDN, ACTA2, GOPC, ELAVL1, TRIM21, COMT, FXR2, MT-ATP6, PEAK1, ACTB, CHCHD1, TMSB10, DAAM2, NOP2, GSTZ1, TSPAN9, RPL13, RPRD1B, PHF11, ACAA1, AKR7A2, PSMB7, MAN1A1, PDLIM3, RPS10, SLC30A9, EIF4A2, C5AR1, STMN1, ITGA2, FCGRT, NDUFAB1, UFC1, ADD1, FLNC, GNL1, SLC37A4, CHTOP, LDHA, GBA1, LIPA, NPC2, GUSB, TRA2A, LSM3, EPHX1, HNRNPH1, GJA1, GLO1, DCPS, BAZ1B, ITGA5, TNPO2, MIF, CTSB, RHOB, MAT2A, SERPINB10, HEXB, ECE1, PRKAR1A, CNOT1, RETSAT, ARL1, PQBP1, COPS7A, CYBB, ARF4, EXOC2, ITM2C, STX16, RTN4, CLCC1, CYB5B, SCPEP1, PEAR1, SERPINB1, ACY1, WTAP, VPS4A, OLFML2A, SET, CYRIB, KIF1C, AP1B1, ACTR2, EIF3I, ASNS, CBR3, SLC25A25, PSME3, SART3, VPS36, FLOT1, LDLR, ACSL1, PRPSAP1, SPP1, B4GALT7, RAB22A, SNRPD3, DHRS7, SLC39A7, SEC31A, COL3A1, RFC3, TOR1A, FBXO7, VBP1, IL18, PLD4, SKIC3, DLG1, MX1, LGALS3, USP37, DNAJB12, HCFC1, TSPAN3, TBC1D8B, CYBRD1, FADS3, CD180, ILK, VASN, MOV10, HSPA9, ATP6V1E1, CNP, SUCLG1, SMN1, DGKA, SMARCB1, DBI, NLN, GALM, ADSL, SUMO2, TMOD3, ERGIC2, SORD, ARHGDIB, NUDT18, IFI44, ARFGAP2, CCDC47, LTA4H, TOR3A, SFXN1, DHX8, CAV1, DDX6, MOSPD2, SLC39A14, RIPK1, SLC38A12, SLC6A17, CRYZL1, SCAMP2, ZC3HAV1, MRPL40, CCT2, MYCBP, CAPRIN1, SF3A1, CAV2, DPF2, PSMD4, OGT, ERMP1, GRB2, ACOT13, CSTF2T, TIMM44, LRRC32, SAR1A, CDK9, NIP7, MYPN, CIRBP, MT-CO3, DAZAP1, GCLC, VAMP4, NDUFA13, SLC27A4, TCP1, PRPF19, WNK1, NUP133, ALDH6A1, NCSTN, ERLIN1, SLC38A9, ATXN2, GAN, TNFAIP3, NSDHL, CLN8, FAM162A, TPM3, PDIA3, MAP1LC3A, LMNB1, LCLAT1, TMEM126A, HCLS1, MTX2, NAMPT, FN1, ARGLU1, DNASE2, MT-CO1, NRP1, CD109, LIMK2, CAST, PTCD3, RPS18, SMAP2, PRNP, B4GALT1, MACROH2A1, NPL, API5, SNAP23, SF3A3, SF1, NDUFAF3, POLR2B, NAGLU, SMAP1, MMP14, UQCR10, MRPS18B, AKAP8, EEF1E1, BAG3, SCFD1, AP2A1, STX12, RAB10, MYLK, ATP6V1G2, ATP9A, CNPY3, ICMT, MPZL1, XPOT, CCDC61, UBA52, TRAM1, BCAS2, CYB5R1, MRTO4, TCEA1, SRSF11, MPHOSPH10, COL8A1, CAPZA2, FMR1, NUCB1, UBQLN4, RPL23, BCKDK, EDC3, ZBP1, MAPK14, PSPH, INTS3, KRTCAP2, XRN2, MTCH2, SLC38A5, GORASP2, CDIPT, CYP51A1, TUBA4A, SUCLG2, ACTN2, RAB3A, CCDC6, GRB10, RRAGC, RAE1, NAP1L1, RUVBL2, CALR, CAPZB, MTCH1, GHITM, FAM177A1, BAG6, SERPINA1, COPS4, MT-CO2, FMNL1, NDUFS5, VAT1, ACSL4, VLDLR, SLC15A3, ATP2A1, EEF1A1, NPEPL1, RPL12, TM9SF4, HPRT1, PUS1, ARL6IP1, NUCKS1, SH3GLB1, HNRNPUL2, UBE2Q1, POSTN, RAB5C, RING1, GFAP, SERPING1, GSTA4, PSMG1, PACSIN3, MYO6, RCC1, TKT, IFI44L, LIAS, COX5B, DAB2, TMEM70, SLITRK6, PRAF2, SEC61B, GALE, TIMP2, PPP2R2A, HADHA
